Source: Rummagene, which extracts columns of genes from supplementary tables. Genes are given as human symbols even where the study used another organism, and not in the table's order.

Genes (35): UNC79, KLF14, ANGPTL4, PLTP, TM6SF2, SSTR5, MRPS22, APOE, SMARCA4, RSPO3, LPA, CETP, GSTA1, ARHGEF3, TRIB1, ABCG8, SMOX, PCSK9, HK1, ALOX15, HFE, CMIP, SLC12A2, ESR2, HMGCR, CEACAM16, TCF7L2, LPL, APOB, TERT, ZPR1, CPS1, CELSR2, ANK1, COBLL1
Column: NIHPP2023.06.05.543699v1-supplement-1.pdf-1-Unnamed_1; nihpp-2023.06.05.543699v1.pdf-3-Unnamed_1
Caption: the dominance effect is strong enough, QR can indeed be more powerful (Fig. 1(d), **S1**

Genes (20): GPN3, ADH1B, MAP3K1, POU2F3, LPL, PRKN, LARS2, MACROD2, USP3, ABHD12, ABCG2, NAALADL2, SCARB1, AADAT, MCF2L, OGFOD1, MITF, GOLGA3, LMBRD1, OR5W2
Column: nihpp-2023.06.05.543699v1.nxml--Unnamed_0
Caption: which 172 are shared with LR and 16 are unique to QR (Fig. 4(a)–S14, **Table 1**  Lead QR SNPs at QR-LR significant loci in BMI and LDLTraitBMILARS2MITFNAALADL2ABCG2ADH1BAADATLMBRD1PARK2OR5W2POU2F3GPN3GOLGA3MCF2LOGFOD1MACROD2LDLMAP3K1LPLSCARB1USP3ABHD12

Genes (22): NAALADL2, SCARB1, USP3, GPN3, AADAT, PRKN, POU2F3, LPL, LMBRD1, OR5W2, MCF2L, LARS2, SLC30A10, ADH1B, MITF, MAP3K1, OGFOD1, GOLGA3, MACROD2, ABHD12, ITSN2, ABCG2
Column: nihpp-2023.06.05.543699v1.pdf-1-Unnamed_1

Paper: PMC10274625
